Gene lists read by software from the paper's tables and supplementary files (Rummagene). Names were converted to human gene symbols, whatever the organism studied; row order is not kept.

Genes (147): AFF1, AR, ATF3, BACH2, BATF, BCL11A, BCL3, BCL6, BCOR, BDP1, BHLHE40, BRD4, BRF1, BRF2, CBFB, CBX2, CBX8, CCNT2, CDK7, CDK9, CDX2, CEBPA, CEBPB, CHD1, CREBBP, CTCF, E2F1, E2F4, E2F6, EGR2, ELF1, ELK4, EP300, ERG, ESR1, ESR2, ETS1, EZH2, FLI1, FOS, FOSB, FOSL2, FOXA2, FOXP2, GABPA, GATA1, GATA2, GATA3, GATA6, GFI1B, GTF2B, HDAC1, HDAC2, HMGN3, HNF4A, HSF1, IKZF1, IRF1, IRF2, IRF3, JUN, KDM1A, KDM4A, KDM5B, KDM5C, KMT2A, LMO2, LYL1, MAFK, MED1, MED21, MEF2A, MEIS1, MYB, MYC, MYH11, NANOG, NCOA3, NCOR1, NCOR2, NFE2, NFYA, NFYB, NOTCH1, NR2C2, NR2F2, NR3C1, NSD2, PGR, PHF8, PML, POLR2A, POLR3A, POU2F2, POU5F1, PPARGC1A, RAD21, RARA, RARG, RBBP5, RBPJ, REST, RNF2, RUNX1, RUNX1T1, RUNX3, RXRA, SAP30, SETDB1, SIRT6, SIX5, SMAD1, SMAD3, SMARCA4, SMARCC1, SMARCC2, SMC1A, SMC3, SOX2, SP1, SPI1, SRF, STAG1, STAT1, STAT2, STAT3, SUPT20H, SUZ12, TAF1, TAL1, TBP, TCF12, TCF3, TCF7L2, TFAP2A, TP53, TRIM24, USF2, VDR, WRNIP1, YY1, ZBTB33, ZNF143, ZNF217, ZNF263, ZNF274, ZZZ3
Column: elife-66198-supp7.xlsx-LOLA_TERTp_Core-Unnamed_18; elife-66198-supp6.xlsx-LOLA_core-Unnamed_18
Caption: of LOLA results on TCGA methylation, TERT promoter status, and ALT-likelihood is provided in **Supplementary file 7**  Genome-wide methylation analysis in TCGA

Paper: PMC8530513
